Paper: PMC10291510
Gene lists read by software from the paper's tables and supplementary files (Rummagene). Names were converted to human gene symbols, whatever the organism studied; row order is not kept.

Column: mmc5.xlsx-Table_S4-Unnamed_20
Caption: the DMCs also showed that each group had distinct methylation patterns (Figure 2D and **Table S4**)  Table S4. Differentially methylated CpG sites between colorectal primary tumors and liver metastases, related to Figure 2
Genes (68): ARK2C, ATRNL1, B3GALT6, BIRC7, BOC, CACTIN, CD109, CDPF1, CDX1, CEP43, CRBN, D2HGDH, EHD1, FAM53B, FBF1, FBXL12, FIS1, GAA, GALNT9, GPC1, GRID1, GSE1, HRAS, IRF8, IRX1, JPH3, JRK, KDM4B, KHDC4, KTN1, LEMD2, LGALS7, LRRC36, MAMDC4, MGRN1, MKNK2, MYO5B, NUP85, OGFOD3, PDK2, PGM2, PLPP7, PREX1, PRKCB, PRRX2, PSMD9, PTF1A, QTRT1, RBM6, RTN4, SGPL1, SLC25A12, SLC27A4, SLC41A1, SNAPC4, TMEM204, TP53INP1, TRIR, TUBGCP6, UPK3A, USP42, VSIR, VWA5B1, WDR70, WHRN, WNT6, ZBP1, ZNF160

Column: mmc5.xlsx-Table_S4-Unnamed_22
Genes (43): ALG12, ATG14, CEP131, CFAP418, CFAP44, CHP2, CIRBP, CSF1R, DENND11, EEF1AKMT2, EGFLAM, ERVV-1, FAHD1, FBXL8, FSCN1, GOLGA2, IP6K3, KAT5, KNTC1, MON1A, MTLN, PAK4, PCOLCE, PHRF1, PIDD1, PM20D1, PRF1, PRR18, PSAP, RBM33, RNF212, RNF25, SLC45A4, SLC9A8, TBC1D16, TBX6, TICAM1, TMEM268, TRMU, WASF2, ZNF623, ZNF699, ZNF700

Column: mmc9.xlsx-Table_S8-Table_S8_Differentially_expressed_genes_between_colorectal_primary_tumours_and_liver_metastases_Related_to_Figure_4
Caption: were down-regulated, whereas the remaining 242 genes were up-regulated in LM (Figure 4A and **Table S8**)  Table S8. Differentially expressed genes between colorectal primary tumors and liver metastases, related to Figure 4
Genes (384): A2M, ABLIM3, ACP3, ACSM2A, ACSM2B, ACSM5, ACTA2, ACVR1C, ADAM15, ADAMTS10, ADGRA2, ADH1B, ADISSP, AEBP1, AFAP1L2, AKAP19, ALB, ANKRD6, ANO1, ANO7, ANPEP, ANTXR1, AOAH, AP1S1, AP1S2, APCDD1, APCS, APOA1, APOB, APOC1, APOE, AQP9, ARL4C, ARMC6, ARRDC4, ARSJ, ART4, ASF1B, ASGR2, ASPHD1, ASPN, ASRGL1, ASS1, ATG4D, ATP10A, ATP5F1D, B3GALT1, BCAT1, BGN, BTG1, C1R, C1S, C1orf162, C3, C5orf46, C7, CA4, CALD1, CAPN9, CARD14, CATSPERB, CCDC102B, CCDC80, CCL20, CCL21, CCNI2, CD163, CD177, CD320, CDC20, CDC25B, CDH2, CDK5, CEACAM7, CES3, CFH, CGNL1, CGREF1, CHL1, CLCA4, CLIP4, CMTM3, COL10A1, COL28A1, COL8A1, COLEC11, COLEC12, COMP, COXFA4L2, CP, CRACR2B, CREB3L1, CTHRC1, CTSE, CTSL, CXCL1, CXCL12, CXCL14, CYP1B1, CYP27A1, CYP2E1, DAB2, DCN, DCTPP1, DEPP1, DES, DIO2, DMBT1, DMXL2, DNAAF9, DNAH2, DPH2, DRP2, DSE, DTNA, DUOX2, DUOXA2, ECM1, ECM2, EFEMP1, ENDOG, ENO2, ENTPD3, ENTPD8, EPHA3, ERRFI1, ESRRA, F10, F2R, FAM20A, FAP, FBN2, FCGR2A, FCGR2B, FCGR3A, FER1L6, FFAR4, FGA, FGB, FGG, FLNA, FLRT2, FLT1, FMNL2, FMO2, FMO3, FN1, FNDC1, FPR3, FTCD, GAL3ST2, GATM, GCNT3, GDF15, GIPC1, GLB1L2, GOLGA8A, GPNMB, GREM1, GRM8, H3C13, HAND2, HAPLN1, HCLS1, HEPACAM2, HES6, HHLA2, HMCN1, HMCN2, HOXB13, HP, HPDL, HS3ST2, HSPBP1, HTRA1, HYCC1, IFRD2, IGFBP7, IL1A, IL1B, INMT, INSC, INTS6L, IRF1, ISM1, ITGAM, ITGBL1, ITIH1, ITIH2, ITIH3, ITM2C, KAZALD1, KCNQ1, KCNT2, KLF8, KNG1, LAPTM4B, LAPTM5, LBP, LCAT, LCN2, LDHB, LGR6, LIPE, LMNB2, LTBP2, LUM, MACROD1, MAD2L1, MAML2, MAP1B, MAP2, MARCO, MEF2A, MEGF6, MGP, MMP1, MMP10, MMP3, MON1A, MPDZ, MRAP2, MRAS, MROH6, MRPS12, MS4A6A, MS4A7, MSR1, MTLN, MUC1, MUC2, MUC4, MYH10, NALCN, NAV3, NDRG1, NDUFAF2, NEGR1, NEU4, NOS2, NOX4, NPC1L1, NPNT, NPY4R, NR2C2AP, NRP1, NTM, NUPR1, OLFM4, OLR1, OSR2, P2RX7, P4HA1, PDLIM3, PDZD2, PFKM, PI3, PIAS1, PIEZO2, PIGR, PKD2, PLA2G4C, PLAC8, PLCD3, PLG, PLIN2, PLXDC2, PNCK, POC1A, PODXL2, POLD2, POSTN, PRELP, PRNP, PSMG3, PTGIS, PTGS2, PYCR3, RAB27B, RAI14, RARB, RARG, RASSF4, RDX, REG3A, REG4, RGS1, RHPN1, RIMS3, RNASEH2A, RNF180, RNF217, ROMO1, RRP9, SDC2, SDR16C5, SELENBP1, SERPINE1, SERPING1, SFN, SH3BGRL, SI, SIGLEC1, SIRPB2, SLC11A1, SLC13A5, SLC1A3, SLC23A2, SLC25A22, SLC25A23, SLC26A3, SLC39A3, SLC39A8, SLC47A1, SLC6A1, SLC6A20, SLCO2B1, SLPI, SNRPB, SOWAHA, SPARC, SPDEF, SPINK1, SPINK4, SPNS2, SPP1, SRM, ST3GAL6, SULF1, SULT1B1, SV2C, SYNPO2, TAT, TEDC2, TF, TFPI, TG, THBS2, TIMP1, TLR2, TLR3, TLR4, TLR7, TMEM54, TMIGD3, TMPRSS3, TNS1, TPRG1, TPRN, TRAIP, TRIM40, TRPA1, TRPM6, TSPAN11, TTC39A, TWNK, UACA, UBE2S, UGT2B17, UQCC3, UQCRH, UTRN, VCAN, VEGFA, VGLL3, VIM, VSIG2, VSIG4, VTN, WFDC2, WNT5B, WSB1, WWC2, XAF1, ZCCHC24, ZEB2, ZMAT1, ZNF160, ZNF334, ZNF449, ZNF528, ZNF593, ZNF83, ZNF841

Column: mmc9.xlsx-Table_S8-Unnamed_7
Genes (395): A2M, ABLIM3, ACP3, ACSM2A, ACSM2B, ACSM5, ACTA2, ACVR1C, ADAM15, ADAMTS10, ADGRA2, ADH1B, ADISSP, ADORA3, AEBP1, AFAP1L2, AKAP19, ALB, ANKRD6, ANO1, ANO7, ANPEP, ANTXR1, AOAH, AP1S1, AP1S2, APCDD1, APCS, APOA1, APOB, APOC1, APOE, AQP9, AREG, ARL4C, ARMC6, ARRDC4, ARSJ, ART4, ASF1B, ASGR2, ASPHD1, ASPN, ASRGL1, ASS1, ATG4D, ATP10A, ATP5F1D, B3GALT1, BCAT1, BGN, BTG1, C1R, C1S, C1orf162, C3, C5orf46, C7, CA4, CALD1, CAPN9, CARD14, CATSPERB, CCDC102B, CCDC80, CCL20, CCL21, CCNI2, CD163, CD177, CD320, CDC20, CDC25B, CDH2, CDK5, CEACAM7, CES3, CFH, CGNL1, CGREF1, CHL1, CLCA4, CLIP4, CMTM3, COL10A1, COL28A1, COL8A1, COLEC11, COLEC12, COMP, COXFA4L2, CP, CRACR2B, CREB3L1, CTHRC1, CTSE, CTSL, CXCL1, CXCL12, CXCL14, CYP1B1, CYP27A1, CYP2E1, DAB2, DCN, DCTPP1, DEPP1, DES, DIO2, DMBT1, DMXL2, DNAAF9, DNAH2, DPH2, DRP2, DSE, DTNA, DUOX2, DUOXA2, ECM1, ECM2, EFEMP1, ENDOG, ENO2, ENTPD3, ENTPD8, EPHA3, ERRFI1, ESRRA, F10, F2R, FAM20A, FAP, FBN2, FCGBP, FCGR2A, FCGR2B, FCGR2C, FCGR3A, FER1L6, FFAR4, FGA, FGB, FGG, FLNA, FLRT2, FLT1, FMNL2, FMO2, FMO3, FN1, FNDC1, FPR3, FTCD, GAL3ST2, GATM, GCNT3, GDF15, GIPC1, GLB1L2, GOLGA8A, GPNMB, GREM1, GRM8, H3C13, H4C2, HAND2, HAPLN1, HCLS1, HEPACAM2, HES6, HHLA2, HMCN1, HMCN2, HOXB13, HP, HPDL, HS3ST2, HSPBP1, HTRA1, HYCC1, IFRD2, IGFBP7, IL1A, IL1B, INMT, INSC, INTS6L, IRF1, ISM1, ITGAM, ITGBL1, ITIH1, ITIH2, ITIH3, ITM2C, KAZALD1, KCNQ1, KCNT2, KLF8, KNG1, LAPTM4B, LAPTM5, LBP, LCAT, LCN2, LDHB, LENG9, LGR6, LIPE, LMNB2, LTBP2, LUM, LYPD8, MACROD1, MAD2L1, MAML2, MAP1B, MAP2, MARCO, MEF2A, MEGF6, MGP, MMP1, MMP10, MMP3, MON1A, MPDZ, MRAP2, MRAS, MROH6, MRPS12, MS4A6A, MS4A7, MSR1, MTLN, MUC1, MUC2, MUC4, MYH10, NALCN, NAV3, NDRG1, NDUFAF2, NEGR1, NEU4, NOS2, NOX4, NPC1L1, NPNT, NPY4R, NR2C2AP, NRP1, NTM, NUPR1, OLFM4, OLR1, OSR2, P2RX7, P4HA1, PCDH20, PDLIM3, PDZD2, PFKM, PI3, PIAS1, PIEZO2, PIGR, PKD2, PLA2G4C, PLAC8, PLCD3, PLG, PLIN2, PLXDC2, PNCK, POC1A, PODXL2, POLD2, POSTN, PRELP, PRNP, PSMG3, PTGIS, PTGS2, PYCR3, RAB27B, RAI14, RARB, RARG, RASSF4, RDX, REG3A, REG4, RGS1, RHPN1, RIMS3, RNASEH2A, RNF180, RNF217, ROMO1, RRP9, SDC2, SDR16C5, SEBOX, SELENBP1, SERPINE1, SERPING1, SFN, SH3BGRL, SI, SIGLEC1, SIRPB2, SLC11A1, SLC13A5, SLC1A3, SLC23A2, SLC25A22, SLC25A23, SLC26A3, SLC39A3, SLC39A8, SLC47A1, SLC6A1, SLC6A14, SLC6A20, SLCO2B1, SLPI, SNRPB, SOWAHA, SPARC, SPDEF, SPINK1, SPINK4, SPNS2, SPON1, SPP1, SRM, ST3GAL6, SULF1, SULT1B1, SV2C, SYNPO2, TAT, TEDC2, TF, TFPI, TG, THBS2, TIMP1, TLR2, TLR3, TLR4, TLR7, TMEM54, TMPRSS3, TNS1, TPRG1, TPRN, TRAIP, TRIM40, TRPA1, TRPM6, TSPAN11, TTC39A, TXNIP, UACA, UBE2S, UGT2B17, UQCC3, UQCRH, UTRN, VCAN, VEGFA, VGLL3, VIM, VSIG2, VSIG4, VTN, WFDC2, WNT5B, WSB1, WWC2, XAF1, ZCCHC24, ZEB2, ZMAT1, ZNF117, ZNF160, ZNF334, ZNF449, ZNF528, ZNF593, ZNF83, ZNF841
